Paper: PMC9091075
Source: Rummagene, which extracts columns of genes from supplementary tables. Genes are given as human symbols even where the study used another organism, and not in the table's order.

Column: main.nxml--Gene_primer
Genes (8): IFIT1, IFNG, OAS2, OASL, IFNB1, OAS1, OAS3, MX1
